Gene lists read by software from the paper's tables and supplementary files (Rummagene). Names were converted to human gene symbols, whatever the organism studied; row order is not kept.

Genes (32): ARFIP1, BPI, BTN3A3, CADM2, CBR1, CFH, CRIPTO, CTSB, CTSS, CXCL6, DECR1, EPHA1, FCMR, FGF7, FKBP1B, GLCE, GLUL, ID1, IL12B, IL1RN, IL20RA, IL33R, IRF3, LCT, PLXNB2, PMEL, PRXL2A, RIPK2, S100A12, SPON1, TLR1, TNFSF8
Column: 41598_2023_Article_37177.pdf-1-IVW

Genes (6): BPI, BTN3A3, IL12B, IL22RA2, PLXNB2, PRXL2A
Column: 41598_2023_Article_37177.pdf-2-ID

Genes (36): ARFIP1, BPI, BTN3A3, CADM2, CBR1, CFH, CRIPTO, CTSB, CTSS, CXCL6, DECR1, EPHA1, FCMR, FGF7, FKBP1B, GLCE, GLUL, ID1, IL12B, IL1RN, IL20RA, IL22RA2, IL33R, IRF3, LCT, MICA, MICB, PLXNB2, PMEL, PRXL2A, RIPK2, S100A12, SPON1, TIRAP, TLR1, TNFSF8
Column: 41598_2023_37177_MOESM1_ESM.xlsx-Sheet1-Unnamed_1
Caption: with blood proteomes, the FUSION pipeline was used to conduct the PWAS of mouth ulcers**1**  Supplementary Table 1

Paper: PMC10299993
